Paper: PMC11385239
Source: Rummagene, which extracts columns of genes from supplementary tables. Genes are given as human symbols even where the study used another organism, and not in the table's order.

Column: 41398_2024_3072_MOESM1_ESM.pdf-0-Unnamed_0
Genes (11): CCL17 CCL2 CHI3L1 CRP CXCL10 ICAM1 IL15 IL5 IL6 VEGFA VEGFD
